Paper: PMC11830075
Gene lists read by software from the paper's tables and supplementary files (Rummagene). Names were converted to human gene symbols, whatever the organism studied; row order is not kept.

Column: 41598_2025_Article_87701.nxml-Table_1-Name
Genes (21): BCL7C BUD31 COX6B1 DYNLRB1 GADD45GIP1 GAPDH HRAS IGF2BP1 IGF2BP2 IGF2BP3 INAFM1 LAMTOR4 METTL14 PSMG3 RBMS1 RPLP2 YTHDC1 YTHDC2 YTHDF1 YTHDF2 YTHDF3
